Paper: PMC9622571
Source: Rummagene, which extracts columns of genes from supplementary tables. Genes are given as human symbols even where the study used another organism, and not in the table's order.

Column: medi-101-e31376.nxml--Gene
Caption: After multivariate COX regression analysis, we obtained 2 prognostic genes (SOCS2 and SERPINF2) (Table **1**)  Multivariate COX regression analysisADH1CANXA10PON1ADRA1ACYP2C9CSADSOCS2STARD5ABATLCATSERPINF2ILF2MCM6NCAPGPTTG1PBK
Genes (16): ABAT, ADH1C, ADRA1A, ANXA10, CSAD, CYP2C9, ILF2, LCAT, MCM6, NCAPG, PBK, PON1, PTTG1, SERPINF2, SOCS2, STARD5
